Gene lists read by software from the paper's tables and supplementary files (Rummagene). Names were converted to human gene symbols, whatever the organism studied; row order is not kept.

Genes (6): HNRNPC, METTL14, METTL3, YTHDC1, YTHDF2, YTHDF3
Column: ijbsv17p2718.nxml--m6A_modifiers
Caption: Table **1**  m6A modification in ncRNAsMETTL3METTL14HNRNPA2BHNRNPCMETTL3/METTL14YTHDC1YTHDF3YTHDF2

Paper: PMC8326131
